Source: Rummagene, which extracts columns of genes from supplementary tables. Genes are given as human symbols even where the study used another organism, and not in the table's order.

Genes (142): DIO3, SLCO1C1, SLC24A3, FOXP2, GRIA1, SPOCK1, TSHR, ZIC4, NCAM2, KIAA1217, SLC1A2, THSD7A, TRPC5, LRRTM4, NSG2, RARRES2, LHX2, KHDRBS3, CFAP298, NR3C2, AHRR, GPRIN3, C1QL1, CNTNAP2, H4C3, COXFA4L2, ADAMTS17, LMO1, MROH8, GALNT14, HTR2C, ZNF439, TUBA1C, ZNF558, TPX2, KCTD16, DOCK1, IQCJ-SCHIP1, FSIP2, CNKSR3, LINC02798, PHGDH, CACNA2D3, HSPA1A, PCSK6, SYNDIG1, KCTD8, PCSK1, PCSK2, CXCL14, CSMD2, FANCB, C8orf34, PIP5K1B, ALCAM, COL27A1, RAB3B, GRM3, TENM3, HSD17B11, H1-5, SGCD, CYP26A1, DIAPH3, EPHA3, NFIX, CHODL, KLHDC8A, TMEM132D, TENM1, COL11A1, DCT, SHC3, CSMD1, NRP2, PLXNA4, CNTNAP5, CNTNAP4, SIX3, TCEAL4, SNTG1, BHLHE22, ZNF229, CFAP299, DLK1, ANOS1, CAV1, KHDRBS2, NRXN3, TAFA2, KLHL14, GABRG3, GRIA3, MGMT, BRINP3, ZEB2, HECW1, CDH20, CPNE8, UNC5A, PCDH17, GAS2, FLRT2, CCDC200, PAPPA2, FOXP4, UNC5D, NT5DC1, CLIC1, RPH3A, AFF2, SHISAL1, ELMO1, IGSF1, MAF, SEMA3E, NTS, GFAP, LYPD1, GNAL, FAM184B, LRRC7, S100A10, COL4A6, VAT1L, LHX9, SCG2, PCDH8, FAAH2, NEFL, TEX14, ROR2, HS3ST1, KCNMB2, JAZF1, KLHL34, GRIN2A, SLITRK4, CALB1, NGFR, PALMD, GRID2
Column: 41467_2024_44989_MOESM4_ESM.xlsx-final_DEG_list-Unnamed_0

Genes (72): TCEAL4, RPH3A, CLIC1, LMO1, SLC1A2, FANCB, NR3C2, ZNF558, LHX2, SHC3, KCTD8, KLHL34, MAF, KCTD16, CDH20, DIAPH3, TENM3, KCNMB2, SYNDIG1, GFAP, H4C3, GRIA3, CFAP298, H1-5, GNAL, PCSK1, GABRG3, DLK1, LRRC7, GRM3, GRID2, FOXP4, SLCO1C1, GRIA1, GRIN2A, VAT1L, SEMA3E, CALB1, NCAM2, SPOCK1, ZIC4, NRXN3, PHGDH, CHODL, MROH8, NSG2, TENM1, NGFR, DOCK1, CAV1, NTS, NEFL, FLRT2, FOXP2, PCDH17, CNTNAP4, TRPC5, LRRTM4, ZEB2, LHX9, LYPD1, CNTNAP2, SLITRK4, NRP2, EPHA3, IQCJ-SCHIP1, CNTNAP5, UNC5A, PCDH8, SLC24A3, CACNA2D3, GPRIN3
Column: 41467_2024_44989_MOESM4_ESM.xlsx-DEGs_in_Fig_3b-Unnamed_0

Paper: PMC10821916
